Gene lists read by software from the paper's tables and supplementary files (Rummagene). Names were converted to human gene symbols, whatever the organism studied; row order is not kept.

Genes (6): ATP1A1, CD101, CD2, IGSF3, MAB21L3, SLC22A15
Column: 41467_2021_25828_MOESM4_ESM.xlsx-5a-Unnamed_0; 41467_2021_25828_MOESM4_ESM.xlsx-5b-Unnamed_0

Paper: PMC8458462
